Paper: PMC12821254
Gene lists read by software from the paper's tables and supplementary files (Rummagene). Names were converted to human gene symbols, whatever the organism studied; row order is not kept.

Column: v1.xml-Table_2-RBP_Group
Genes (17): METTL14, FTO, NSUN2, QKI, ALKBH3, YBX1, METTL3, NOVA2, IGF2BP1, RBFOX2, PABPC1, RBM15, IGF2BP3, ZC3H12B, ALYREF, ILF3, YTHDF2
